Paper: PMC12000524
Gene lists read by software from the paper's tables and supplementary files (Rummagene). Names were converted to human gene symbols, whatever the organism studied; row order is not kept.

Column: 41392_2025_Article_2178.nxml-Table_1-Cytokines
Genes (13): IL10, IL13, IL17A, IL18, IL1B, IL2, IL22, IL31, IL37, IL4, IL6, IL9, TNF

Column: 41392_2025_Article_2178.nxml-Table_4-Gene
Genes (31): ADA, AP3B1, BTK, CD27, CD70, CDC42, CTPS1, HMOX1, IL2RG, ITK, LYST, MAGT1, MMACHC, MVK, NCKAP1L, NLRC4, PNP, PRF1, RAB27A, RASGRP1, RC3H1, RHOG, SH2D1A, SLC7A7, STX11, STXBP2, SUMF1, TBX5, UNC13D, WAS, XIAP
